Paper: PMC11230167
Gene lists read by software from the paper's tables and supplementary files (Rummagene). Names were converted to human gene symbols, whatever the organism studied; row order is not kept.

Column: media-1.xlsx-Sheet1-ensembl
Genes (8): MTHFR, SUMO1, HMBS, UBE2I, CBS, CALM1, TPK1, TARDBP
